Paper: PMC11906367
Gene lists read by software from the paper's tables and supplementary files (Rummagene). Names were converted to human gene symbols, whatever the organism studied; row order is not kept.

Column: 41588_2025_2085_MOESM1_ESM.pdf-3-Unnamed_0
Genes (10): JAK2 PPM1D SRSF2 IDH2 SF3B1 GNB1 TET2 ASXL1 TP53 DNMT3A

Column: 41588_2025_2085_MOESM1_ESM.pdf-35-Unnamed_0; 41588_2025_2085_MOESM1_ESM.pdf-35-Unnamed_2
Genes (12): PRPF8 GNB1 PPM1D KRAS TP53 IDH2 ASXL1 SRSF2 SF3B1 DNMT3A JAK2 TET2

Column: 41588_2025_2085_MOESM3_ESM.pdf-1-Gene; 41588_2025_2085_MOESM3_ESM.pdf-65-Gene
Genes (7): ASXL1 LUC7L2 TET2 SETDB1 STAG2 PDS5B ETV6

Column: 41588_2025_2085_MOESM4_ESM.xlsx-ST_4-Supplementary_Table_4_Pre-leukemogenic_driver_genes_and_corresponding_mutations_queried_in_this_study
Genes (58): PDS5B PHF6 JAK2 GNAS PHIP PPM1D PRPF8 TET2 PRPF40B SETDB1 NPM1 SUZ12 WT1 EED SMC3 SETBP1 ETNK1 SMC1A EZH2 STAG2 TP53 NRAS CUX1 NF1 ASXL2 KDM6A GATA2 CSF3R MPL KRAS SETD2 CBLB RUNX1 BCORL1 U2AF1 EP300 BRCC3 IDH2 BCOR ETV6 FLT3 CTCF CREBBP ASXL1 CBL PTPN11 CEBPA SF3B1 SRSF2 U2AF2 DNMT3A RAD21 ZRSR2 BRAF GNB1 KIT IDH1 IKZF1

Column: 41588_2025_2085_MOESM4_ESM.xlsx-ST_5-Unnamed_4; 41588_2025_2085_MOESM4_ESM.xlsx-ST_6-Unnamed_4
Genes (15): SRSF2 JAK2 DNMT3A NRAS ASXL1 PPM1D TET2 KRAS TP53 IDH2 MPL BRAF SF3B1 PRPF8 GNB1

Column: 41588_2025_2085_MOESM4_ESM.xlsx-ST16-Unnamed_3
Genes (31): CD164 RABIF GSDMC PURB JAK2 STN1 ITPR2 ZNF318 SH2B3 MYB MSI2 TET2 HLA-C TP53 SETBP1 TSC22D2 PARP1 CHEK2 DLK1 GATA2 RUNX1 SENP7 TCL1A ENPP6 ABCC5 FLT3 TMEM209 THRB ATM TERT BCL2L1

Column: 41588_2025_2085_MOESM4_ESM.xlsx-ST19-Unnamed_3
Genes (16): CD164 SETBP1 RABIF RUNX1 ATM ITPR2 STN1 TCL1B TERT THRB MYCN PARP1 MEIS1 MSI2 PDXDC1 TCL1A

Column: 41588_2025_2085_MOESM4_ESM.xlsx-ST20-Unnamed_2
Genes (9): ATM MSI2 ITPR2 RUNX1 PARP1 TERT MYCN SETBP1 CD164

Column: 41588_2025_2085_MOESM4_ESM.xlsx-ST21-Unnamed_1
Genes (7): JAK2 SRSF2 TP53 DNMT3A C4B ASXL1 TET2

Column: 41588_2025_2085_MOESM4_ESM.xlsx-ST23-Unnamed_2
Genes (11): TET2 DNMT3A IDH2 PPM1D ASXL1 JAK2 SF3B1 C4B GNB1 TP53 SRSF2
